Paper: PMC9746911
Source: Rummagene, which extracts columns of genes from supplementary tables. Genes are given as human symbols even where the study used another organism, and not in the table's order.

Column: jciinsight-7-162335-s031.xlsx-Supplementary_Table_4-Supplementary_Table_4_CyTOF_antibodies
Caption: Supplemental tables 1-8
Genes (22): CD14 CD1C CCL5 PDCD1 GZMK LEF1 GATA3 TBX21 CXCR3 CCR4 CD4 ICAM2 CTLA4 ITGAX MZB1 NCAM1 GZMB CD8A FOXP3 PTPRC CLEC9A CCR6

Column: jciinsight-7-162335-s031.xlsx-Supplementary_Table_6-Supplementary_Table_6_DisGeNET-annotated_VKH-associated_genes_and_their_drugs
Caption: Supplemental tables 1-8
Genes (16): CCL5 TNF ANXA1 PSMB9 SOD2 STAT3 HLA-B SERPING1 ICAM1 S100A8 CCL3 CXCL8 IFNGR1 CXCR4 HLA-A JAK1

Column: jciinsight-7-162335-s031.xlsx-Supplementary_Table_7A-Supplementary_Table_7A_Gene_sets_used_for_inflammatory_response_score_calculation
Caption: Supplemental tables 1-8
Genes (383): C3AR1 NFATC4 CXCL8 SPHK1 NOX1 PRKD1 PLA2G2D GAL IL1B IL1A APOC3 ADORA3 NLRP3 CCL7 ANXA1 CDO1 NLRC4 C5AR1 CCL20 ELANE HP PF4V1 BCL6 NFX1 PTX3 TLR5 AIM2 PRCP TLR6 MYD88 NOD1 UCN PARK7 NAIP NFKB2 S100A8 AIMP1 ZNF580 IL17A IL10 S100A9 F8 AXL CHI3L1 F12 C3 MGLL LY96 RPS6KA4 LIAS CD180 REG3A LBP PTGES ASS1 HRH4 RIPK2 RASGRP1 OLR1 SDC1 TNF TNFAIP6 IL1RN APCS MS4A2 CXCL11 CCL17 TNFSF4 CXCL2 CXCR3 CCR3 ALOX15 CYBB ACKR1 APOL3 CYP4F11 CCL24 LYN RBPJ TNFAIP3 GGT5 PLGRKT IL25 AHCY BMP6 ITIH4 SCUBE1 CCL8 CEBPB TLR10 KDM6B SIGIRR RPS6KA5 CXCR6 TLR9 SPP1 CXCL5 ADRA2A NFKBID HDAC9 ITGB6 ITGB2 KNG1 OGG1 IL10RB ELF3 NRROS IL22 TNIP3 PTGS2 LTB4R IGFBP4 SAA2 IL27 CCR4 IL5 ADORA1 CD163 KRT16 B4GALT1 MAPKAPK2 CCR7 PLAA PTAFR CCR5 CCL18 HCK AHSG IL1RAP PRKCQ BDKRB2 PXK S100A12 HDAC5 XCR1 MRGPRX1 IL17F PPBP CCL22 RAC1 VCAM1 CCL2 TLR3 STAT3 NOX4 IL6R CHST2 CRHBP IRGM IL36A NOTCH2 CXCR4 KLRG1 NLRP4 C5AR2 SERPINF2 NPFF CHST1 CXCL1 PLA2G4C IL5RA ABCF1 IL36R UGT1A1 NCF1 CLEC7A BLNK HYAL3 IFNA2 FFAR3 TSC2 CCL11 PARP4 SERPINA3 TOLLIP CCRL2 TNIP1 NTRK2 TAC1 PRKCZ CARD18 IL37 FPR2 SAA4 CXCL6 C5 CHST4 TLR1 TGFB1 IL15 SLC11A1 MEFV CCL5 IL20RB OPRM1 S1PR3 CRP NCR3 AFAP1L2 IL17D RELB REG3G TLR8 KIT SCN9A IL13 STAT5B SCG2 IL19 NOS2 TICAM1 CAMK1D GPR68 ACVR1 ACKR2 NFRKB FOS SMAD1 PTGS1 TSPAN2 IL17C MMP25 CRH MECOM IL23R TIRAP CCL16 CCL23 IL18 AK7 IL26 TUSC2 EPHX2 MIF CSF1R TBXA2R INS IRAK2 F11R CALCA NGF NOTCH1 TLR7 PLSCR1 IL18RAP SEMA7A RARRES2 CXCL3 CXCL10 SIGLEC1 GPER1 MAP2K3 BDNF PIK3CD TRIL CD14 LAT ATRN LYZ TPST1 PSTPIP1 ITCH IL36B DEFB1 CCL21 SELP SELE ORM2 ADGRE5 LTA4H HYAL1 CCR1 HNRNPA0 CHUK CCL19 PTGDR PLA2G2E THBS1 CXCR1 SGMS1 CCL26 CD40LG BMPR1B BDKRB1 TNFRSF1A PROK2 ECM1 ICAM1 STAB1 HDAC4 AOAH CCL25 CYSLTR1 PRDX5 IL20 TACR1 GATA3 KCNJ10 TNIP2 IL36G MEP1B LXN ADAM8 LIPA CNR2 IL17B REL SERPINA1 IKBKG CCR2 AIF1 MBL2 HMGB1 RELA ORM1 AOC3 H2BC1 CAMK4 CYBA SAA1 APOL2 PDPN NFATC3 KL NDST1 CD40 VNN1 PF4 TLR2 NUPR1 PLP1 PTGER3 NFKB1 CXCL9 IL9 JAK3 IL2RA P2RX7 CXCR2 CCL3 AKT1 IL23A CSF1 APOA2 AGER PYCARD FN1 CXCL13 PIK3CG HRH1 GJA1 CCL13 ADGRE2 IL17RE THEMIS2 IL34 IL6 F2R TBK1 F2RL1 ADORA2A CEBPA AOX1 BMP2 AZU1 IFI16 DAB2IP CELA1 F2 AGTR2 NFAM1 TNFRSF1B IKBKB PNMA1 NMI LY86 TNFRSF4 NFE2L1 IL24 TP73 ITGAL NFKBIZ SYK

Column: jciinsight-7-162335-s031.xlsx-Supplementary_Table_7B-Supplementary_Table_7B_Gene_sets_used_for_JAK-STAT_pathway_score_calculation
Caption: Supplemental tables 1-8
Genes (148): IFNAR1 CTF1 SPRED2 CBLC AKT2 SOCS3 SOCS5 SPRY4 IL6ST PIM1 IL12B LEP MPL PIAS3 CRLF2 PIK3CD IL13 PIK3R1 SPRY2 IL15RA PTPN11 IFNA8 IL13RA1 GRB2 IL5 IL4 IL20 PIAS2 AKT3 IFNA4 TYK2 IL23A IFNK IL12RB2 IRF9 IFNG IFNA21 STAT5A IFNB1 EP300 IL21R IL6 SPRY3 IFNA14 PIK3R5 PIK3R3 CBLB TSLP IFNA2 GH1 GH2 CLCF1 TPO IL4R JAK1 IL21 IL22RA2 IFNA6 IL10 SOCS7 IL12A OSM CSF2 IL6R LIF GHR PRLR OSMR IL2 CCND2 CSF2RB CBL IL22RA1 IL19 JAK2 LIFR IL26 STAT5B IL9 PIAS1 IL13RA2 PIK3CG SOCS4 CSF3 IL7 IL7R EPOR EPO IL23R IL3 PIK3CB IFNW1 SOCS1 JAK3 SPRY1 IL15 PIAS4 SOS2 CREBBP IFNAR2 CSF3R CNTFR CNTF IL2RB IFNA10 IL2RG BCL2L1 STAM2 STAT6 SOS1 IL2RA IL24 IL5RA IL3RA IL10RB SPRED1 IL9R CISH PTPN6 IFNA5 IFNA13 IL22 MYC IFNA1 IL12RB1 IFNA17 IFNA16 PIK3R2 AKT1 CCND3 STAT2 LEPR IL11RA STAM IFNA7 STAT1 STAT3 IL11 IL10RA IFNGR2 STAT4 CCND1 SOCS2 PIK3CA CSF2RA PRL IFNGR1 IL20RA
